Gene lists read by software from the paper's tables and supplementary files (Rummagene). Names were converted to human gene symbols, whatever the organism studied; row order is not kept.

Genes (44): KRT19, FBLN1, COL5A1, KRT14, CD3G, CD3D, KRT8, COL1A2, COL6A1, MME, TAGLN, COL1A1, CD24, PECAM1, CD3E, SELE, CD8A, COL6A3, FAP, COL3A1, CSF1R, CDH1, GATA3, MUC1, KRT5, LUM, BLNK, FOXA1, GABRP, KIT, TP63, KRT18, CDH5, CD163, ACTA2, COL6A2, CD68, CD8B, ITGA6, KRT17, VWF, CD2, PTPRC, EPCAM
Column: aging-15-204812-s002.pdf-0-Marker; aging-15-204812.pdf-3-Marker
Caption: in total. Therefore, cells were annotated according to marker genes of each cell type (**Supplementary Table 1**)

Paper: PMC10333080
